Paper: PMC8410932
Gene lists read by software from the paper's tables and supplementary files (Rummagene). Names were converted to human gene symbols, whatever the organism studied; row order is not kept.

Column: 41598_2021_Article_97157.nxml--Animal_Number
Caption: into both jugular veins of the five pigs using a coupling loader with a **1**  Anastomotic time using a titanium vascular anastomotic device (TVAD)SP1SP2SP3SP4SP5SP6SP7SP8SP9SP10
Genes (9): SP4, SP2, SP9, SP7, SP1, SP8, SP6, SP5, SP3
